Paper: PMC10710063
Gene lists read by software from the paper's tables and supplementary files (Rummagene). Names were converted to human gene symbols, whatever the organism studied; row order is not kept.

Column: pnas.2306390120.sd01.pdf-0-Unnamed_0
Genes (28): ALDOC, AK2, ACAD9, ALDOA, ADH5, ANXA4, ACO2, ALDH1L1, ALDH6A1, AK3, AHCY, ALDH18A1, ACADVL, ACAA2, AK4, ABHD12, ALDH2, ALDH5A1, AGMAT, ACAD10, ARMCX3, ACP1, AP2A1, APEX1, APLP2, ACIN1, ACAT1, ACSL3

Column: pnas.2306390120.sd01.pdf-1-ASPH
Genes (36): CALCOCO2, DMAC2, ATP5F1B, COPB2, BCLAF1, CNP, CIRBP, COASY, ATP6V0D1, CCT5, CCT2, CALU, RTRAF, CBX3, CLTC, BUB3, ATIC, BCKDK, COLGALT1, CCAR2, C1QBP, CFL1, CNPY2, CNBP, CCT6A, CKAP4, CAMK2D, CANX, CHCHD1, ATAD3A, AUH, COA5, BCAS2, CDKN2AIP, COA1, BABAM1

Column: pnas.2306390120.sd01.pdf-2-COX20
Genes (36): DLST, CYP20A1, DLD, DNAJA3, DENR, DHRS2, DDX1, CPT1A, CPSF1, DLAT, DDX5, DYRK2, CYCS, COX6C, CYP2W1, DHX15, CRAT, DAZAP1, CTNND1, CYB5R3, CS, DPM1, DDX23, DDX39B, DAP3, COX5B, CPNE1, DARS1, DDX17, CSTF1, DDX6, ECH1, DDX27, DHRS7, CYP27A1, DLG1

Column: pnas.2306390120.sd01.pdf-3-ECI1_DCI
Genes (37): EEF1G, FARP1, EIF2S2, TSLIG3B, EIF4A3, ERP29, EPHX1, EIF6, PRXL2A, FH, FOXRED1, EIF3I, EHHADH, ECSIT, ENO1, EIF2S1, ERH, EIF4H, EIF2S3, EEF1D, EHD1, ESD, ETFA, ETFB, ETFDH, ELAVL1, FARSA, FGB, FASN, ERP44, FNDC3A, FTSJ3, FAF2, EWSR1, EIF4E, ERGIC1, EIF5

Column: pnas.2306390120.sd01.pdf-4-FUBP1
Genes (31): HNRNPA3, GANAB, G3BP1, FUS, HMGA1, HADHA, HNF4A, GLG1, GLS, G3BP2, HNRNPA0, GAPDH, HK2, RACK1, HKDC1, GADD45GIP1, GNAI3, HIBADH, HNRNPAB, GSTK1, HADHB, GDI2, FUBP3, GPR179, GRPEL1, FXR1, HDLBP, GRHPR, HNRNPA2B1, GALNT2, HMGA2

Column: pnas.2306390120.sd01.pdf-5-HNRNPD
Genes (37): HNRNPL, HSD17B4, KHSRP, IGF2BP3, HACL2, HNRNPM, KTN1, HNRNPDL, ILF3, HSPD1, IDH1, INSR, KPNB1, IARS2, HSPB1, IGF2BP2, HNRNPH1, HSD17B10, HNRNPK, LAP3, HSP90AA1, MRPL58, HNRNPU, HSPA9, IQGAP2, ILF2, ISY1, IDH3A, HSPH1, HNRNPF, HSPE1, HNRNPH2, IGF2BP1, JUP, HNRNPR, HNRNPH3, HTRA2

Column: pnas.2306390120.sd01.pdf-6-LARP4
Genes (37): LONP1, LSM3, MRPL11, MRPL24, MRPL1, MRPL13, MPG, LYAR, LRRC59, MFN2, MPI, LMAN1, MAPRE2, MRPL19, LIN7C, MRPL18, MRPL22, MAOB, LGALS8, MCUR1, MRPL28, MATR3, METTL17, MRPL10, MRPL14, LRPPRC, MAGT1, LMAN2, P3H1, LETM1, MIF, MOGS, LDHA, MRPL15, MDH2, LSM2, MLEC

Column: pnas.2306390120.sd01.pdf-7-MRPL3
Genes (39): MRPL46, MRPS10, NANS, MRPS25, MRPS6, MRPS18B, MRPS23, MRPL32, MRPL39, MRPL50, MRPS35, MRPS26, MRPS7, MRPL55, MYO1B, MRPS30, NACA, MRPL49, MRPL44, MTIF2, MRPS9, MRPL54, MRPS22, MRPS16, MYO1D, MTERF4, MRPL41, MRPS27, MRPL45, MTPAP, MYH10, MRPS2, MRPL37, MT-CO2, MRPL57, MRPL42, MRPS21, MRPL38, MRPL53

Column: pnas.2306390120.sd01.pdf-8-NAP1L4
Genes (35): PC, PA2G4, NNT, PCK2, OGDH, NMNAT1, NUCLEOLIN, NDUFAF1, PABPN1, NAT10, PCBP1, OXA1L, NSUN4, NDUFB4, P4HA1, NPM1, NDUFB6, NDUFB7, RIOX1, PABPC4, NUDT21, PDF, NDUFAB1, PDHB, NDUFB9, NHP2, NDUFB3, SNU13, NOP56, NUP37, NCOA3, PDHA1, NIPSNAP1, PARP1, NFS1

Column: pnas.2306390120.sd01.pdf-9-PDHX
Genes (36): PPP1R8, PPIA, PRPF40A, PKP2, PRDX3, PKM, PRKAR1A, PGK1, CAVIN1, PGRMC1, PTPN1, PSMA3, RAB10, PTCD3, PGRMC2, POLR1A, PIPOX, PYCR1, PGAM5, PTRH2, PROS1, PRKDC, POR, PHF5A, POLDIP2, PLEC, PDLIM2, PKP3, PIN1, PTBP1, PRKAR2A, PURA, PRPF19, PPIB, PDIA3, PLRG1

Column: pnas.2306390120.sd01.pdf-10-RAB11A_RAB11B
Genes (32): RPL13, RCN2, RAD50, RPL14, RAB22A, RPL23, RBBP4, RPL18A, RPL12, RBM25, RPL15, RPL27A, RPL10A, RHOA, RBM39, RPL11, RAB5C, RANGAP1, RAP1A, RPL22, RALY, RPL28, RPL23A, RPL27, RAB7A, RALGAPA2, RPL29, RABL3, RPL21, RPL10, RALA, RBM47

Column: pnas.2306390120.sd01.pdf-11-RPL3
Genes (34): RPL8, RPS2, RPL7A, RPL7, RPS27L, RPL38, RPS27, RPL34, RPS14, RPS8, RPL30, RPL31, RRBP1, RPS17, RPL5, RPS18, RPS4X, RPL9, RPS25, RPL6, RSAD1, RPL32, RPS5, RPSA, RPS6, RPS20, RPLP2, RSL1D1, RTCB, RPS3A, RPS12, RPN2, RPS19, RPS11

Column: pnas.2306390120.sd01.pdf-12-RUVBL2
Genes (38): SRP68, SLC25A19, SLIRP, SLC25A20, SND1, SEC22B, SNRK, SDC4, SETDB1, SLC25A24, SNRNP40, SNRPA1, SFXN4, SET, SON, SCD, SEC13, SRC, SFPQ, SNTB1, SNRNP70, SORL1, SLFN5, SLC25A4, SLC25A22, SAFB, SNRPF, SLC27A2, SNRNP200, SRP14, SRPRB, SART1, SNRPD2, SNRPD3, SERBP1, SF3B1, SCP2, SLC25A5

Column: pnas.2306390120.sd01.pdf-13-SRRM2
Genes (32): TRIO, TXNL1, TIMM10B, SSRP1, TRA2A, TFAM, TRAP1, TOR1AIP1, TRMT61B, SRSF1, THRAP3, ELOA, ELOC, SRRT, SUB1, TFRC, SYNCRIP, SSBP1, TOMM20, STARD9, TJP1, SRSF9, TF, TRMT10C, TIMM50, TAF15, SRSF7, TRIM25, TRIM28, SRSF3, TUFM, TRA2B

Column: pnas.2306390120.sd01.pdf-14-U2AF1
Genes (28): RCC1L, VWA8, UQCRC2, WDR1, SKIC8, U2AF2, ZNF207, WTAP, USP7, YME1L1, WDR33, YWHAZ, XRCC6, USO1, VIL1, ZFR, UQCRB, UPF1, YWHAB, ZC3HAV1, WDR12, UCHL3, ZC3H18, XRCC5, UQCRC1, ZNF830, YWHAG, WARS2
